Paper: PMC12575422
Gene lists read by software from the paper's tables and supplementary files (Rummagene). Names were converted to human gene symbols, whatever the organism studied; row order is not kept.

Column: EJHF-27-1868-s001.docx-1-Unnamed_0
Genes (43): IL18 CCL2 FLT3LG EGF TNF IL2 MMP12 IL6 IL17C CSF3 IL15 CCL11 CCL4 CXCL11 TGFA CXCL8 CCL13 CCL3 CXCL9 IL1B IL10 HGF IL13 IL27 TNFSF10 CSF1 CXCL10 IL17F IL33 CSF2 CXCL12 OSM OLR1 VEGFA IL4 TNFSF12 CCL8 CCL19 TSLP IL7 MMP1 CCL7 LTA

Column: EJHF-27-1868-s001.docx-2-Protein
Genes (21): TNF CCL2 IL6 CSF2 IL4 CXCL8 TGFA IL15 LTA CCL3 VEGFA IL17C CXCL10 HGF CCL8 CXCL9 CCL4 IL18 IL27 CSF1 IL13
